Gene lists read by software from the paper's tables and supplementary files (Rummagene). Names were converted to human gene symbols, whatever the organism studied; row order is not kept.

Genes (33): RNF4, RAD1, EXO1, HDAC2, RAD54B, ATR, UIMC1, TOPBP1, BRCA1, CHEK1, POLQ, FANCL, FANCA, XRCC3, SFPQ, FANCE, SETMAR, H2AX, PALB2, XRCC2, NBN, FANCF, RMI1, TIPIN, RPA3, RECQL4, RAD54L, NONO, RAD51AP1, RPA2, USP1, RAD51C, FEN1
Column: 41598_2021_3432_MOESM7_ESM.xlsx-Supplementary_Table_S2-Supplementary_table_S2_Univariate_Cox_analysis_identified_33_genes_significantly_associated_with_HCC_prognosis
Caption: Univariate Cox analysis identified 33 genes significantly associated with HCC prognosis (Supplementary Table **S2**)  Supplementary Table S2

Paper: PMC8674316
